Gene lists read by software from the paper's tables and supplementary files (Rummagene). Names were converted to human gene symbols, whatever the organism studied; row order is not kept.

Genes (32): PRRT3 ITGB7 ENPP6 ST3GAL1 IGDCC4 BPIFA2 CLEC4G REG3A PDGFRA SCG3 AHNAK IL1RAP GOT1 SIGLEC5 ICOSLG DPP6 RTBDN KLK14 FCGR2B POSTN KLK7 TMPRSS5 SYT1 LYVE1 MAMDC2 KIF1C PTPRZ1 CNTN4 QDPR SCAMP3 ESM1 FN1
Column: JNC-169-0-s002.pdf-220-ADAMTS8

Genes (32): RARRES2 BMPER CFI HNMT MEP1A LRRC25 PCOLCE SCPEP1 CRHBP TALDO1 NHLRC3 CCL21 MVK FAM3D FSTL1 KYNU SSC4D CPXM2 PBLD DTNB ZNRD2 SFRP4 KIT HIP1R ALDH1A1 LAIR1 ADH1B CTSD PAMR1 ASS1 CDH2 SORD
Column: JNC-169-0-s002.pdf-224-Protein

Genes (32): GRHPR PRRT3 CXCL8 NGRN BOLA1 LYVE1 BECN1 SCG3 CPQ SIAE AIFM1 ENPP6 PTPRR PLSCR3 THOP1 SCAMP3 P4HB ITGB7 ADAMTS8 LY9 MAMDC2 GAS2 BPIFA2 CNTN5 QDPR TMPRSS5 FLRT2 BACC1 DNER FN1 KLK7 NXPH3
Column: JNC-169-0-s002.pdf-225-FBP1

Genes (32): AHNAK TDRKH SELL HSPA1A IGDCC4 PRDX3 PKD2 MAP2 TNIP1 PRKAR2A LRRFIP1 SLMAP POSTN SCG2 IL1RAP SDCCAG8 CLEC4G CD2AP DPP7 HEXIM1 EEF1D ICOSLG CNTN4 MOCS2 CDHR5 RTBDN GOLGA3 KLK14 FCGR2B RNASE10 SIGLEC5 CD99L2
Column: JNC-169-0-s002.pdf-226-NUDT5

Genes (11): LGALS4 LEFTY2 LDLR FABP4 APOE PTGR1 GZMA CD8A SHBG IGFBP2 GDF15
Column: JNC-169-0-s002.pdf-228-Protein

Genes (24): AOC3 FLT3LG ADGRD1 PTPRH NHLRC3 ADAM12 SCG2 MFAP4 OMD KIT PDGFRA POF1B TNFRSF1B CSF3R CD6 LYVE1 CSF1R MEP1A CRHBP FAM3D LECT2 BMPER SSC4D ITGB7
Column: JNC-169-0-s002.pdf-231-Protein

Genes (30): TALDO1 SIGLEC8 ITGA5 SORD ADH4 CCL21 SSC5D DCXR CTSD ASS1 AFM DTNB PCBD1 NPL CFI CDH2 PAMR1 SYT1 MVK PTGR1 ADH1B FUOM CDH1 SUOX WFIKKN2 UPB1 CA9 ICAM1 KYNU SIGLEC7
Column: JNC-169-0-s002.pdf-232-FASLG

Genes (32): PLSCR3 SPON1 NFATC3 CASC3 GRHPR LRRC25 SFRP4 HDGFL2 GBP1 ENPP6 ICOSLG RTBDN LMNB2 BPIFA2 POF1B THOP1 QSOX1 IL1RAP SIGLEC6 NGRN CD207 EPHB4 TOP2B CPXM2 LPO ZNRD2 KDR CA12 TFF3 CPQ KCTD5 NOTCH3
Column: JNC-169-0-s002.pdf-233-MARCO

Genes (15): CRHBP MFAP4 FGF21 BMPER MEP1A RARRES2 PDGFRA SSC4D ADGRD1 TNFRSF1B ADAM12 FAM3D LAMB1 OMD NHLRC3
Column: JNC-169-0-s002.pdf-237-Protein

Genes (31): PAMR1 WFIKKN2 KYNU FUOM ADH1B SYT1 LRP11 CFI SIGLEC7 PTGR1 FLT3LG ITGB7 LECT2 MVK ICAM1 PTPRH KIT ADGRG1 CDH2 CTSD CCL21 CSF3R ITGA5 PCBD1 CA9 CDH1 LYVE1 POF1B LAG3 CD6 EDN1
Column: JNC-169-0-s002.pdf-238-CD276

Genes (31): LRRC25 LMNB2 BPIFA2 SUOX TOP2B POF1B TALDO1 VEGFA CD207 NPL GRHPR SORD KCTD5 SIAE DCXR QSOX1 THOP1 CA12 ZNRD2 ASS1 LAIR1 NGRN TFF3 CASC3 CPQ FBP1 HDGFL2 PLSCR3 SSC5D MARCO SIGLEC6
Column: JNC-169-0-s002.pdf-239-DTNB

Genes (7): GBP1 EPHB4 ENAH ICOSLG CDHR5 IL1RAP KDR
Column: JNC-169-0-s002.pdf-240-ENPP6

Genes (5): PRAP1 FABP4 VGF DNPEP NPY
Column: JNC-169-0-s002.pdf-243-Protein

Genes (32): GFER APOA4 SIAE SCG2 TFF3 EGFL7 BECN1 SERPINE1 FABP5 APLP1 MOCS2 SFRP4 PRKAR2A PRRT3 DUT SCAMP3 TP53I3 P4HB NIT2 KIAA0319 ZNRD2 PTPRR FLRT2 DAG1 KIT QDPR TOP2B TXNRD1 KCTD5 SORT1 GPI HHEX
Column: JNC-169-0-s002.pdf-246-GRHPR

Genes (32): DBI PRDX3 BTN3A2 BOLA1 TOMM20 GATD3 MECR TNFSF14 EEF1D SYT1 PECAM1 TXNDC5 LYVE1 GIGYF2 SUSD5 LDLR TMSB10 CD40 VGF HSPA1A LONP1 NUDT5 PRKRA TAFA5 LRRC25 PCYT2 USP25 TDRKH GAS2 DPP7 SELP NGRN
Column: JNC-169-0-s002.pdf-247-SLMAP

Genes (32): CXCL6 OTUD7B FN1 EIF4G1 PGD PKD2 UBE2L6 AHCY ATG16L1 IGDCC4 AKAP12 TRIAP1 MTIF3 LAP3 GADD45GIP1 CDKN1A ESYT2 TXLNA HEXIM1 PDCD5 SDCCAG8 CXCL8 LAT WASHC3 TYMP ABL1 CLPP EVI5 MAP2 CEP43 SLC16A1 MYDGF
Column: JNC-169-0-s002.pdf-248-AP3B1

Genes (31): DNMBP SCARF1 CFI NFKBIE LGMN AP3S2 SRPK2 CHCHD10 DNAJA2 STIP1 VSIR ILKAP MMP1 RTBDN YES1 GDF15 TRIM58 ATOX1 PRSS8 PSRC1 CCL21 TIMP3 FGFBP1 NUDC ADH1B GCC1 UPB1 FUOM ARHGEF1 TPP1 INSL4
Column: JNC-169-0-s002.pdf-249-ICOSLG

Genes (18): COL3A1 ROBO1 KLK14 LILRB1 HAO1 CNTN5 CBS SIGLEC8 CCL7 SERPINE1 ITGB2 NT5C1A MFAP5 LPO AGXT DAG1 LTBP3 PTPRZ1
Column: JNC-169-0-s002.pdf-250-OMD

Genes (32): FAM3D FURIN TP53I3 ZNRD2 SSC4D PBLD NHLRC3 RARRES2 KYNU BMPER ITGA5 GRHPR DTNB ECHS1 SCPEP1 CTSD AIFM1 MEP1A KCTD5 CA12 TALDO1 DAG1 PAMR1 SORD PLSCR3 ENPP7 SIAE DPY30 MVK CDH2 P4HB B3GNT7
Column: JNC-169-0-s002.pdf-254-APOE_ε4_non-carriers_n_182

Genes (32): TGFB1 DPP7 TFF3 MOCS2 KIT QDPR PTPRR TMSB10 LGALS1 GFER DDAH1 CPXM2 HHEX BECN1 PRKAR2A TXNRD1 FLRT2 APOA4 ITGAL TOMM20 NIT2 NUDT5 DBI GAS2 SORT1 GPI SERPINE1 FABP5 DUT SCAMP3 TOP2B CD40
Column: JNC-169-0-s002.pdf-255-SFRP4

Genes (32): F11R EGFL7 GIGYF2 HEXIM1 INPP5D BTN3A2 SELP UBE2L6 NGRN USP25 CXCL8 TNFSF14 PRRT3 PRKRA AP3B1 ESYT2 BOLA1 TXLNA PCYT2 HSPA1A BTD TDRKH LYVE1 EEF1D TXNDC5 MECR MYDGF CRELD2 SLMAP LONP1 PRDX3 ENTR1
Column: JNC-169-0-s002.pdf-256-LGMN

Genes (32): CLPP TYMP AHCY NFKB1 IGDCC4 SCARF1 GATD3 SCG2 EIF4G1 OTUD7B EVI5 TAFA5 ATG16L1 CDKN1A ABRAXAS2 LAP3 LAT TRIAP1 PKD2 AKAP12 HDGFL2 PGD CXCL6 WASHC3 PDCD5 BACC1 ABL1 SYT1 MAP2 CEP43 FKBP4 GADD45GIP1
Column: JNC-169-0-s002.pdf-257-PECAM1

Genes (32): DNMBP SRPK2 LAT2 MMP1 ATOX1 ATXN10 COMT AP3S2 SMAD1 VSIR ENPP6 INSL4 PSRC1 ARHGEF1 PLEKHO1 STIP1 F2R MTIF3 CRYBB1 NUDC GCC1 TRIM58 STAT2 HPSE DNAJA2 SDCCAG8 YES1 NFKBIE BCL2L11 NUMB AKR1C4 ICOSLG
Column: JNC-169-0-s002.pdf-258-FN1

Genes (31): MFAP5 GDF15 SNAP23 LGMN USP8 CIAPIN1 CHCHD10 PEBP1 ILKAP DFFA PPP1R9B CCL5 ROBO1 RTBDN PLXNB3 EBAG9 PTPRF LTBP3 IPCEF1 STK11 CNTN5 CD2AP TIMP3 CFI TPP1 TIGAR CCL21 PRSS8 LPO ADH1B FUOM
Column: JNC-169-0-s002.pdf-259-TARBP2

Genes (6): CCL7 CD1C KLK14 SERPINE1 ITGB2 CTSE
Column: JNC-169-0-s002.pdf-260-SIGLEC8

Genes (5): LGALS4 APOE GDF15 GFAP ADH4
Column: JNC-169-0-s002.pdf-264-PRAP1

Genes (32): PAMR1 CDH2 RIDA PRCP UPB1 MVK KRT18 FUOM PCBD1 KYNU ADH1B GPD1 APOM CFI SSC4D KHK FTCD ADH4 NT5C1A ACY1 PCOLCE PALM2AKAP2 IGSF9 CFH STAB2 GSTA1 SERPIND1 CES1 GDF15 FURIN CTSD HNMT
Column: JNC-169-0-s002.pdf-268-Younger_n_201

Genes (32): PTGR1 KIT PBLD SCPEP1 AFM ALDH1A1 FBP1 TREM2 FGFR2 SORD LCAT SIGLEC6 CCL21 AREG RARRES2 BMPER CFB YAP1 ITGBL1 APOC1 CA12 LAIR1 ASS1 HIP1R DTNB ZNRD2 ICAM1 CRHBP SUOX CDHR2 RET IGFBP1
Column: JNC-169-0-s002.pdf-269-C19ORF12

Genes (32): CDH15 TALDO1 PROS1 IMMT KLK7 MOCS2 IGDCC4 FGA TREH PLTP TFF3 CPQ GIGYF2 SIGLEC8 AIFM1 AHNAK LDLR LRRC25 FN1 ENTR1 LY9 BCHE FAM3D SCG3 CCL22 LPO APCS OBP2B THOP1 ECHS1 GPR37 QPCT
Column: JNC-169-0-s002.pdf-270-PLSCR3

Genes (31): CXCL8 GRHPR BECN1 ESYT2 CST6 CSF3 GFER SFRP4 EGFL7 NFATC3 RBKS CPA4 NCAM2 TP53I3 SLAMF1 F7 BNIP3L HHEX CSF3R NGRN SCAMP3 IL13RA1 GPI P4HB SORT1 TOP2B F11 SLMAP SEPTIN8 FLRT2 FCRL5
Column: JNC-169-0-s002.pdf-271-KLRF1

Genes (32): DMD CD40 CLPP WASHC3 CLEC3B LAMP3 IL5RA CRISP3 PRKAR2A TIMP3 EEF1D CDKN1A CASC3 BOLA1 NXPH3 PLEKHO1 PKD2 ENAH IL15RA PRDX3 MAP2 SERPINB8 CDHR5 FNTA TDRKH ICOSLG QDPR TRIM24 ATG16L1 NUMB STAT2 FCGR2B
Column: JNC-169-0-s002.pdf-272-PHLDB1

Genes (30): C1S AP3B1 TRIM58 SEZ6L2 MMP1 UBE2L6 AZI2 ILKAP CNTN4 TXLNA RNASE10 GOLGA3 EVI5 BCL2L11 VTI1A OTUD7B CXCL17 CACNB3 LYVE1 PPP1R9B ANGPTL3 ENPP6 PAGR1 PCYT2 DNMBP SRPK2 PROC IL1RAP GSR HEXIM1
Column: JNC-169-0-s002.pdf-273-RFC4

Genes (8): SCG2 CD164 DNER DMP1 CTSV APOA4 TNFSF10 TARBP2
Column: JNC-169-0-s002.pdf-274-DSG2

Genes (31): LRRC25 SCPEP1 FN1 LPO GIGYF2 CSF3R KLK7 IL17RB AIFM1 ASS1 HNMT KLRF1 SFRP4 FBP1 ADGRD1 ECHS1 CPQ HIP1R QPCT LY9 CD276 ENTR1 MOCS2 SORD LILRB1 PLSCR3 ALDH1A1 AOC3 TALDO1 NCAM2 MEP1A
Column: JNC-169-0-s002.pdf-279-ITGB2

Genes (31): CLSTN2 NGRN ENPP6 SLMAP AHNAK PRKAR2A THOP1 SLAMF1 NXPH3 CASC3 CNTN4 ESYT2 FGA TMPRSS5 MAMDC2 ICOSLG ALCAM GPI GRHPR LCAT AGR2 ADAMTS8 BECN1 FLRT2 SCG3 TFF3 ITGB7 CXCL8 SCAMP3 LYVE1 DDR1
Column: JNC-169-0-s002.pdf-280-FAM3D

Genes (32): NUMB FCGR2B VTI1A TDRKH ILKAP BOLA1 CPA4 ENPP2 CACNB3 DPP6 MAP2 CLPP IL1RAP OTUD7B EEF1D WASHC3 SDCCAG8 STAT2 RNASE10 PLEKHO1 F13B AP3B1 DNMBP BCL2L11 HEXIM1 MEPE GOLGA3 PRDX3 TIMP3 ATG16L1 PROS1 CDKN1A
Column: JNC-169-0-s002.pdf-281-ITGAM

Genes (7): CD164 IGF2R EDN1 NPY DMP1 DNER APOA4
Column: JNC-169-0-s002.pdf-282-SEZ6L2

Genes (11): HSD11B1 ADAMTS15 SHBG FNTA GDF15 GHR IGFBP2 GCG FABP4 VGF GZMA
Column: JNC-169-0-s002.pdf-285-Protein

Genes (21): CRHBP NHLRC3 DTNB CPM CTSD ADH1B SSC4D ALDH1A1 FTCD PCOLCE B3GNT7 MEP1A CCL21 CDH2 GSTA1 ADH4 HNMT HIP1R UPB1 SORD CFI
Column: JNC-169-0-s002.pdf-287-Protein

Genes (31): SCPEP1 LAIR1 TALDO1 ASS1 ADAM12 LRRC25 THOP1 ZNRD2 FLRT2 EDN1 DNER OMD NXPH3 PBLD PTPRR AIFM1 SFRP4 KYNU SCG2 FSTL1 KIT CNTN5 PLSCR3 PAMR1 GAS2 SIGLEC6 LY9 CPQ FBP1 GRHPR CPXM2
Column: JNC-169-0-s002.pdf-288-FAM3D

Genes (32): PDGFRA MAMDC2 BECN1 KLK7 KIF1C PTPRZ1 DMD ESM1 TAFA5 SYT1 BACC1 RBKS POSTN IGDCC4 ENPP6 CSF3R SCAMP3 SLMAP BOLA1 AHNAK DPP6 LYVE1 ADAMTS8 BPIFA2 QDPR TMPRSS5 PRRT3 ICOSLG SCG3 ITGB7 RTBDN FN1
Column: JNC-169-0-s002.pdf-289-NGRN

Genes (32): SEZ6L ST3GAL1 PRDX3 F13B MAP2 LRRFIP1 EEF1D HSPA1A CNTN4 PKD2 MYBPC2 GOT1 CLEC4G PXN NUDT5 IL1RAP REG3A KLK14 RFC4 TNIP1 FCGR2B RNASE10 AKAP12 SIGLEC5 SDCCAG8 CLPP PTH1R GRP GIGYF2 PRKAR2A CD2AP TDRKH
Column: JNC-169-0-s002.pdf-290-CXCL8

Genes (30): BMP4 LTB PROS1 PEPD PCDH7 AP3S2 STIP1 CPA4 BCR SNX15 SELL CASC3 CD99L2 IMPACT ILKAP HS6ST1 AP2B1 DRAXIN INSL4 LAP3 PGD NFKB1 DKK3 LARP1 HSBP1 GOLGA3 TANK AZI2 CA9 SEZ6L2
Column: JNC-169-0-s002.pdf-291-SEZ6

Genes (23): NHLRC3 FAM3D CRHBP PAMR1 PCOLCE CTSD CDH2 CCL21 GSTA1 ALDH1A1 DTNB BMPER ADH1B LAIR1 B3GNT7 ADH4 SSC4D HNMT FURIN CFI HIP1R MEP1A MVK
Column: JNC-169-0-s002.pdf-293-Protein

Genes (32): GRHPR BOLA1 IL17RB PBLD P4HB LRRC25 NGRN QDPR CPQ LY9 KYNU THOP1 SORD KIT SCPEP1 BECN1 EDN1 CPXM2 AIFM1 FSTL1 PLSCR3 FBP1 PTPRR SFRP4 ASS1 DNER FLRT2 CNTN5 TALDO1 ZNRD2 MAMDC2 GAS2
Column: JNC-169-0-s002.pdf-294-RARRES2

Genes (32): ADAMTS8 SCG3 SCAMP3 IL1RAP PXN EEF1D KLRF1 CDHR5 NXPH3 BPIFA2 FN1 AHNAK SLMAP IGDCC4 DMD GIGYF2 ICOSLG KLK7 NUDT5 BACC1 LYVE1 POSTN SCG2 PRRT3 ITGB7 MOCS2 DPP7 ENPP6 CXCL8 TMPRSS5 GPI PRKAR2A
Column: JNC-169-0-s002.pdf-295-SIAE

Genes (32): NAAA AZI2 GOT1 RTBDN PECAM1 KIF1C SDCCAG8 ESYT2 HEXIM1 SELL PGD GOLGA3 FCGR2B CD2AP RNASE10 TDRKH CLPP PRDX3 PDGFRA MAP2 CLEC4G AP3S2 CD99L2 CNTN4 PTPRZ1 HSPA1A F13B AP3B1 XPNPEP2 LRRFIP1 TNIP1 KLK14
Column: JNC-169-0-s002.pdf-296-PKD2

Genes (30): RABEP1 AP2B1 RFC4 FCGR2A VSIR ABRAXAS2 WASHC3 PEPD NFKB1 STIP1 DNMBP TANK LAP3 AHCY ILKAP ST3GAL1 IMPACT TIGAR PROS1 BMP4 INSL4 CASC3 BCR HSBP1 GRP REG3A SNX15 SEZ6 LARP1 SRPK2
Column: JNC-169-0-s002.pdf-297-SIGLEC5

Genes (14): ARHGEF10 HS6ST1 CIAPIN1 SEZ6L2 DKK3 PCDH7 DRAXIN UNC79 EIF2AK2 PPP1R12A PRR4 TXN PRKAB1 TARBP2
Column: JNC-169-0-s002.pdf-298-CPA4

Genes (10): MEP1A ACE2 IGFBP2 TNFSF12 GGT1 SHBG IGFBP1 PTGR1 CDHR2 CHAD
Column: JNC-169-0-s002.pdf-299-Protein

Genes (30): LRTM2 PDCD1LG2 VNN1 CALCA SLITRK1 TNFSF10 DNPEP MAMDC4 EPO CD7 SLITRK2 CD300A PTPRR CSF3R OSM GAST C1RL VWC2 CRLF1 IL1R1 IL18 CEMIP2 OXT SYT1 VGF TFF3 MET ALDH3A1 IL17RB CD36
Column: JNC-169-0-s002.pdf-300-ADIPOQ

Genes (32): CD160 NCS1 CRISP2 PRUNE2 HSD17B14 GPR158 BGLAP SCG2 CXCL5 OSMR ST3GAL1 DPP10 CPA4 FCER1A MMP10 EPHA4 GFAP COL9A1 COCH LRIG1 LGALS3 ICAM2 ENPP2 ELOA SELL TOP1 PSPN DIPK2B LTA PEPD CHL1 SEZ6
Column: JNC-169-0-s002.pdf-301-NXPH3

Genes (15): BMPER PDGFRA NHLRC3 CD22 SSC4D ADGRD1 AOC3 MFAP4 CRHBP OMD ADAM12 FAM3D TNFRSF1B MEP1A CSF1R
Column: JNC-169-0-s002.pdf-308-Protein

Genes (31): EXTL1 LAG3 NMNAT1 FUT1 EPHA1 NEB FLT3LG BTD EDN1 LYVE1 LECT2 FASLG SYT1 MYBPC2 KIT CD7 ITGB7 CSF3R POF1B CD6 TNR SPOCK1 CXCL16 PTPRH SELL LRRC25 CA9 LTB SCG2 PCDH7 CCL11
Column: JNC-169-0-s002.pdf-309-VCAM1

Genes (30): SORD ADH1B WFIKKN2 PTGR1 FGF5 ADGRG1 CDH2 NPL FTCD FUOM ADH4 ICAM1 ITGA5 CCL21 UPB1 CTSD CFI SUOX AFM DCXR SIGLEC7 PAMR1 POSTN KYNU CDH1 TALDO1 MVK PCBD1 SSC5D DTNB
Column: JNC-169-0-s002.pdf-310-GRP

Genes (32): TP53I3 THOP1 ZNRD2 CD207 LMNB2 DKK4 PLSCR3 TFF3 TOP2B BPIFA2 CASC3 MARCO LRRC25 CPQ POF1B SFRP4 SIGLEC6 ASS1 AKR7L QSOX1 CA12 CHAD FBP1 EPHA2 PBLD NGRN KDR EPHB4 GRHPR KCTD5 VEGFA HDGFL2
Column: JNC-169-0-s002.pdf-311-SIGLEC8

Genes (32): UBE2L6 ADAMTS8 BACC1 BECN1 BAG4 SEZ6L2 HSD17B14 NOTCH3 SPON1 ICOSLG IL1RAP ESYT2 NFATC3 PHYKPL ENPP2 CPXM2 GBP1 LPO STX7 GADD45GIP1 SNRPB2 SCRIB BOLA1 ENPP6 SLMAP ITGAL DYNLT1 KIF1C SIAE IL12RB1 RTBDN ENAH
Column: JNC-169-0-s002.pdf-312-CDH17

Genes (31): FAM3B PKD2 OBP2B ABRAXAS2 CXCL8 MOCS2 CLPP TIMP3 PCYT2 GOT1 ADAMTS4 FNTA PAGR1 PRDX3 AKR1C4 FLRT2 LILRA6 LRRFIP1 SOD2 MMP1 CEACAM21 KLK7 NECTIN4 STAT2 NAAA C2CD2L IL5RA GIGYF2 CFP LAP3 AZI2
Column: JNC-169-0-s002.pdf-313-FN1

Genes (26): AP2B1 PQBP1 CDK5RAP3 CELA2A CXCL11 INSR RFC4 PODXL LPP ACOT13 CNTN1 DXO NFKB1 NDUFA5 FCGR2A IGDCC4 UNC79 DDC TXNDC9 RNF41 OXCT1 GORASP2 CEACAM1 BMP4 IFT20 DSG2
Column: JNC-169-0-s002.pdf-314-FCN2

Genes (28): OMD LAG3 ADGRD1 FGF21 PTPRH CGREF1 EDN1 POF1B LAMB1 LRP11 CSF1R CD276 TNFRSF1B BMPER LECT2 PDGFRA CRHBP FAM3D RARRES2 PSAP ADAM12 NHLRC3 ITGB7 LYVE1 MEP1A SSC4D FLT3LG MFAP4
Column: JNC-169-0-s002.pdf-315-Protein

Genes (30): ADGRG1 NMNAT1 SELL SYT1 CA9 CNTN5 PCOLCE BTD PCBD1 CD7 PCDH7 LTB CXCL16 KIT FGF5 FUOM CCL11 MYBPC2 EXTL1 CTSD CDH2 TNR CLEC14A CD6 EPHA1 SIGLEC7 FUT1 NEB KYNU ADH1B
Column: JNC-169-0-s002.pdf-316-CSF3R

Genes (31): SUOX CCL21 DTNB PAMR1 CA12 TALDO1 MVK CFI AKR7L ZNRD2 AFM SSC5D DCXR ASS1 ICAM1 NPL LMNB2 POF1B ITGA5 PTGR1 TOP2B TFF3 QSOX1 SFRP4 MARCO LAIR1 WFIKKN2 KCTD5 SORD PBLD BPIFA2
Column: JNC-169-0-s002.pdf-317-CDH1

Genes (32): AIFM1 CASC3 GRHPR SIAE NOTCH3 BAG4 FBP1 NGRN GBP1 MMP9 ENAH LRRC25 STX7 THOP1 CDHR5 BACC1 NFATC3 SIGLEC6 EPHB4 KDR UBE2L6 PLSCR3 VEGFA TP53I3 CD207 ICOSLG IL1RAP CDH17 ITGAL BECN1 ENPP6 CPQ
Column: JNC-169-0-s002.pdf-318-HDGFL2

Genes (31): ENPP2 XPNPEP2 FNTA NAAA ESYT2 BOLA1 PKD2 PLEKHO1 KIF1C SCRIB IDO1 SORT1 STAT2 LILRA6 DYNLT1 PAGR1 GOT1 SLMAP LPO LAP3 SPON1 CFP PHYKPL ADAMTS4 CXCL8 QDPR GADD45GIP1 GIGYF2 PCYT2 MMP1 TIMP3
Column: JNC-169-0-s002.pdf-319-FN1

Genes (32): FLRT2 ABRAXAS2 NFKB1 AKR1C4 PRDX3 TXNDC9 DXO C2CD2L OBP2B AZI2 FCN2 SPAG1 CLPP OTUD7B LRRFIP1 AP3B1 MAP2K1 RNF41 CELA2A GORASP2 KLK7 CEACAM21 UNC79 GSR FCGR2A SEZ6L2 SOD2 GOLGA3 AP2B1 LPP FAM3B SDCCAG8
Column: JNC-169-0-s002.pdf-320-MOCS2

Genes (19): CNTN1 ACOT13 SOX9 RFC4 CXCL11 CEACAM1 IFT20 NDUFA5 PODXL BCR CDK5RAP3 TNIP1 CYB5R2 RNASE10 BMP4 KLKB1 DDC IGDCC4 OXCT1
Column: JNC-169-0-s002.pdf-321-INSR

Genes (5): ACE2 CDCP1 PRAP1 FABP4 BAIAP2
Column: JNC-169-0-s002.pdf-322-Protein

Genes (32): GCNT1 IL17RB MME OSM SPINK4 CD160 NCS1 EPO ADGRG2 REG4 CALB2 VWF SLC16A1 CD8A DNPEP IL18 GPR158 DDR1 SLITRK2 NT5C1A REG1B LGALS3BP C1RL TNFSF10 HSD17B14 VGF TNFRSF13C MAMDC4 NPY CR2 FGF23 VNN2
Column: JNC-169-0-s002.pdf-323-MEP1A

Genes (31): HSPA2 LRTM2 PYY NCAM2 TIMD4 RNF149 DCBLD2 CLC AP1G2 CHL1 CSF1R CEMIP2 IGFBP2 IL1R1 LRIG1 IL13RA1 ADGRB3 TNFSF12 VGF LYPD8 VSIG2 CDHR2 ST3GAL1 SYT1 IL3RA CRLF1 ADA2 NHERF2 CES1 CKB TNFSF8
Column: JNC-169-0-s002.pdf-324-TIGIT

Genes (11): ICAM3 PDGFA IL5RA CELA2A CBLIF PGA4 GALNT3 SPINK2 ANGPT1 APP GFAP
Column: JNC-169-0-s002.pdf-325-SELL

Genes (31): SIGLEC6 PTPRR KCTD5 AIFM1 TALDO1 TFF3 TP53I3 CPXM2 ZNRD2 SFRP4 MOCS2 GFER CA12 PBLD GRHPR FURIN KYNU RARRES2 DAG1 APOA4 DTNB P4HB FAM3D ECHS1 SIAE ADH1B MEP1A DPY30 KHK PLSCR3 ITGA5
Column: JNC-169-0-s002.pdf-335-SORD

Genes (32): SCG2 GAS2 TOP2B LYVE1 DPP7 NIT2 EDN1 GPI KIT PRRT3 NUDT5 EEF1D SERPINE1 ALDH3A1 HHEX BOLA1 SLMAP VGF APLP1 FABP5 QDPR KIAA0319 BECN1 DUT LRRC25 PCYT2 FLRT2 TXNRD1 SORT1 PRKAR2A SYT1 EGFL7
Column: JNC-169-0-s002.pdf-336-SCAMP3

Genes (32): TXLNA LDLR TNFSF14 THOP1 AP3B1 CD40 AKAP12 PECAM1 SUSD5 LAP3 TMSB10 TDRKH TAFA5 DBI KLRF1 LONP1 HEXIM1 NGRN GIGYF2 SELP ENTR1 CXCL8 PRKRA PRDX3 HSPA1A TXNDC5 ESYT2 USP25 BTN3A2 GATD3 TOMM20 MECR
Column: JNC-169-0-s002.pdf-337-ITGAL

Genes (32): SDCCAG8 AHCY PDCD5 FKBP4 CRELD2 EIF4G1 IGDCC4 SCG3 WASHC3 PDGFRA MYDGF GADD45GIP1 EVI5 TYMP MTIF3 BACC1 ATG16L1 NCR3LG1 CXCL6 CLPP CDKN1A PHYKPL AKR1C4 LAT ABL1 TRIAP1 PKD2 HDGFL2 INPP5D UBE2L6 SLC16A1 MAP2
Column: JNC-169-0-s002.pdf-338-PGD

Genes (32): PLEKHO1 FNTA HPSE RABEP1 TNIP1 HSBP1 NFKBIE SCARF1 NUMB PSRC1 INSL4 FN1 CRYBB1 ENPP6 OTUD7B AP3S2 ABRAXAS2 KIF1C TRIM58 STAT2 SRPK2 NFKB1 YES1 TIMP3 CST1 RTBDN PDE5A ICOSLG ARHGEF1 GCC1 MYBPC2 MMP1
Column: JNC-169-0-s002.pdf-339-CEP43

Genes (31): VAMP8 EHBP1 IMPACT TARBP2 RBPMS2 NFU1 SMAD1 CASC3 CNTN4 TIGAR ARHGEF10 LAT2 MAP2K1 CACYBP ATOX1 UBXN1 COMT ILKAP STIP1 DNAJA2 PPP2R5A CNP RAB27B DNAJB14 MARS1 NUDC DNMBP HMGCL MDH1 PAGR1 NFE2
Column: JNC-169-0-s002.pdf-340-VSIR

Genes (32): PPP1R9B USP8 CD2AP LRRFIP1 CALCOCO2 ATXN10 DGKA CASP7 PLXNB3 EIF2AK2 BCL2L11 CIAPIN1 VTI1A PPP1R12A NMI SNAP23 DTYMK MPHOSPH8 NUDT16 AP2B1 C1orf116 IL1RAP LRRC59 AZI2 PTPRF L3HYPDH PPP1R14A F13B FCGR2B NDUFA5 SNX15 CMIP
Column: JNC-169-0-s002.pdf-341-PRND

Genes (30): CLEC1B GRP FKBP14 NHERF1 AKT1S1 WWP2 LPP TANK RNF41 TSPYL1 PRKAB1 IPCEF1 PEBP1 CPA4 GOLGA3 FGFR4 STK11 PSME1 PDIA4 ACOT13 EBAG9 RFC4 DECR1 UNC79 COMMD1 BRAP BCR POSTN GORASP2 DFFA
Column: JNC-169-0-s002.pdf-342-SEC31A

Genes (30): SNAP29 ERP29 JPT2 VSTM1 OPHN1 CAMSAP1 PCBP2 YWHAQ LYN HBEGF KAZN XIAP CNPY4 PPP1R2 SH3BP1 GSR TG FAM13A RGCC HS6ST1 RAB11FIP3 SPARC CC2D1A DDHD2 PIBF1 CYB5R2 VPS37A FARSA DAAM1 ACYP1
Column: JNC-169-0-s002.pdf-343-GRSF1

Genes (31): BMP4 SV2A SYTL4 MPI GIT1 HARS1 ARHGAP45 UFD1 APP GDF15 MESD DNAJB1 EPPK1 FLI1 ARHGEF12 USO1 LGALS8 PACS2 SPART RRAS CNST FXN TWF2 PRSS8 LARP1 OGA BAX PROS1 PLCB2 EIF4E PTPN1
Column: JNC-169-0-s002.pdf-344-ADGRB3

Genes (31): CCL7 PTPRZ1 SIGLEC8 MFAP5 FSTL1 FUOM DAG1 DPY30 ITGB2 ST6GAL1 CHCHD10 CA5A FGFBP1 LPO NT5C1A BPIFB2 LILRB1 HAO1 COL3A1 LGMN KLK14 CBS OMD ADH1B CFI CNTN5 LTBP3 UPB1 AGXT ROBO1 TPP1
Column: JNC-169-0-s002.pdf-345-CCL21

Genes (32): PSRC1 FGFR4 CCL5 LRRC25 TNFSF14 ODAM GFER PRKRA F2R SFRP1 SERPINA12 HSD17B14 CSF3R NIT2 ASS1 CPQ SCGN TMSB10 LILRA2 MOCS2 BPIFA2 GIPC2 CTSE ECI2 NXPH3 NELL1 NFKBIE SCARF1 SERPINE1 CD1C CD63 FDX2
Column: JNC-169-0-s002.pdf-346-DNER

Genes (18): APOL1 MECR ITGB7 SORT1 PPP2R5A TXLNA FLT3 MPHOSPH8 ARHGAP1 LAT2 EBAG9 CD200R1 YTHDF3 CLEC1B PLXDC2 CEP20 CEP43 USP8
Column: JNC-169-0-s002.pdf-347-SMAD1

Genes (6): CTSD MVK CDH2 SSC4D BMPER PCOLCE
Column: JNC-169-0-s002.pdf-348-Protein

Genes (32): ZNRD2 FAM3D SIAE SCAMP3 PLSCR3 SCPEP1 KCTD5 SORD MOCS2 PBLD B3GNT7 SFRP4 P4HB MEP1A DPY30 ADH1B ECHS1 DTNB NIT2 ENPP7 ITGA5 GRHPR APOA4 CA12 PAMR1 AIFM1 RARRES2 TP53I3 KYNU TALDO1 DAG1 FURIN
Column: JNC-169-0-s002.pdf-349-NHLRC3

Genes (32): TOMM20 TXNRD1 TOP2B DDAH1 FLRT2 EEF1D GAS2 GPI QDPR FABP5 BECN1 DPP7 LGMN PTPRR CPXM2 DUT SIGLEC6 ITGAL HHEX EGFL7 PRKAR2A DBI TFF3 KIT ALDH3A1 CD40 TMSB10 SORT1 NUDT5 LGALS1 TGFB1 SERPINE1
Column: JNC-169-0-s002.pdf-350-GFER

Genes (32): LYVE1 ESYT2 PRDX3 TDRKH USP25 SELP HEXIM1 BTN3A2 CXCL8 BOLA1 TXNDC5 ENTR1 HSPA1A TNFSF14 LONP1 LRRC25 AP3B1 PCYT2 GIGYF2 MYDGF UBE2L6 INPP5D KIAA0319 BTD PRRT3 MECR NGRN PRKRA TXLNA CRELD2 F11R LRCH4
Column: JNC-169-0-s002.pdf-351-SLMAP

Genes (32): AHCY ABL1 ABRAXAS2 TAFA5 BACC1 KLRF1 TYMP TRIAP1 GATD3 SCARF1 GADD45GIP1 WASHC3 MAP2 ATG16L1 NUCB2 SYT1 CLPP LAT SCG2 SUSD5 LDLR EVI5 CDKN1A FKBP4 HDGFL2 OTUD7B PECAM1 LAP3 PGD PKD2 CXCL6 CEP43
Column: JNC-169-0-s002.pdf-352-THOP1

Genes (32): PDCD5 FN1 NFKB1 HPSE SDCCAG8 MTIF3 TRIM58 SRPK2 ICOSLG ATOX1 MMP1 F2R IGDCC4 YES1 NFKBIE NUMB ARHGEF1 PHYKPL AP3S2 BAG4 LAT2 GCC1 VSIR STAT2 INSL4 HSBP1 AKR1C4 ENPP6 PLEKHO1 CRYBB1 AKAP12 TNIP1
Column: JNC-169-0-s002.pdf-353-EIF4G1

Genes (31): ILKAP UBXN1 CACYBP BCL2L11 PAGR1 EHBP1 IPCEF1 TARBP2 DNMBP NUDC RABEP1 PDE5A STIP1 ERP44 SMAD1 RAB27B PPP2R5A ATXN10 CNP VAMP8 SLC16A1 PSRC1 NFU1 FNTA DNAJA2 MAP2K1 CALCOCO2 COMT NFE2 CD2AP CIAPIN1
Column: JNC-169-0-s002.pdf-354-MARS1

Genes (32): CASC3 XPNPEP2 PLXNB3 F13B L3HYPDH SNAP23 CCL5 RBPMS2 CACNB3 GOLGA3 LRRC59 MYBPC2 BCR PPP1R12A DNAJB14 PTPRF NUDT16 USP8 ARHGEF10 CMIP DTYMK IL1RAP LRRFIP1 HMGCL MDH1 SNX15 TIMP3 DGKA MPHOSPH8 SEC31A VTI1A IMPACT
Column: JNC-169-0-s002.pdf-355-TIGAR

Genes (32): DFFA NHERF1 DNAJC6 TANK TSPYL1 NMI GORASP2 COMMD1 EIF2AK2 STX4 WWP2 PEBP1 RTBDN PSME1 AZI2 C1orf116 SNAP29 PPP1R2 CYB5R2 EBAG9 PRND BRAP STK11 PPP1R9B CASP7 NDUFA5 CLEC1B LPP UNC79 PPP1R14A DECR1 AP2B1
Column: JNC-169-0-s002.pdf-356-CST1

Genes (30): PIBF1 PRKAB1 PCBP2 YWHAQ FCGR2B LYN FYB1 OPHN1 KAZN SPARC FGFR4 PPP3R1 METAP2 PDIA4 USO1 XIAP FAM13A FKBP14 VPS37A JPT2 RNF41 YARS1 RFC4 AKT1S1 CPA4 CNPY4 HBEGF CC2D1A CXCL5 ACOT13
Column: JNC-169-0-s002.pdf-357-MCFD2

Genes (30): SH3BP1 MPI OGA MESD ARHGAP45 RAB11FIP3 HARS1 FARSA ACYP1 BAX FXN PEPD PLCB2 RGCC ERP29 GRSF1 DAAM1 ARHGEF12 UFD1 PTPN1 COX6B1 BANK1 POSTN LGALS8 GRP SPART CNST APP EIF4E CAMSAP1
Column: JNC-169-0-s002.pdf-358-DDHD2

Genes (32): DNAJB1 ARHGAP25 TWF2 FLI1 LARP1 RILP ATP5IF1 CD69 NRGN SV2A MINK1 SYTL4 BMP4 RWDD1 PACS2 NAA80 DAB2 PROS1 EPPK1 SNX9 RRAS IRAK1 NARS1 ERBIN GIT1 GOPC GSR TRIM5 AAMDC CASP2 HS6ST1 LACTB2
Column: JNC-169-0-s002.pdf-359-YTHDF3

Genes (30): CCL21 CHCHD10 ITGB2 FUOM PRSS8 NT5C1A CFI LGMN PDAP1 KLK14 CD1C SERPINE1 CTSE GDF15 LTBP3 FSTL1 CD22 TPP1 CCL7 NXPH3 ADH1B CD63 ECHS1 ROBO1 LPO CNTN5 BRK1 SIGLEC8 MFAP5 PTPRZ1
Column: JNC-169-0-s002.pdf-360-CXCL11

Genes (32): SCARF1 CPQ PSRC1 CSF3R CCL5 ASS1 RBP2 SCGN FGFR4 F2R PRKRA KLK7 HSD17B14 FDX2 ODAM LILRB1 TMSB10 SFRP1 LRRC25 NIT2 MOCS2 GIPC2 HMOX1 LILRA2 SERPINA12 ECI2 SERPINI1 TNFSF14 APOL1 MECR ITGB7 BPIFA2
Column: JNC-169-0-s002.pdf-361-DAG1

Genes (8): EBAG9 REG3A CEP43 ARHGAP1 YTHDF3 CXCL11 SMAD1 CD200R1
Column: JNC-169-0-s002.pdf-362-USP8

Genes (16): NPC2 LGALS3BP HIP1R CHAD IGFBP2 C1RL CSF1R NHLRC3 SIT1 CR1 CD300A PALM2AKAP2 MRC1 NT5C1A CD72 SGSH
Column: JNC-169-0-s002.pdf-363-Protein

Genes (32): TNFRSF6B LILRB1 GZMA PTPRR PBLD ADAM9 OSM GPR158 GAST CD8A LMNB2 SIGLEC10 ADAM12 FAM3D CRIP2 DPY30 INHBB PCSK9 KIAA0319 RNASE1 CD36 SLITRK2 CPQ GCNT1 IL17RB TNFSF12 ADAMTS15 TNFSF8 SFRP4 WIF1 CPXM2 CCL3
Column: JNC-169-0-s002.pdf-364-VSIG2

Genes (32): CA6 IFNLR1 SCAMP3 XCL1 SCRIB CD7 PREB SIGLEC9 B2M GBP1 FNTA BNIP3L LY9 GALNT3 PDIA3 TNFSF10 BPIFB1 PRKRA ATRAID CCL19 BGLAP TOP1 ACE FETUB EPHA4 ENPP2 NXPH3 CEACAM6 PAXX CD160 PDCD1LG2 CFD
Column: JNC-169-0-s002.pdf-365-SYT1

Genes (32): COL9A1 LTA EIF4G1 DIPK2B CDC27 LGALS8 S100A13 GALNT7 PRKAB1 JAM3 CHGA TARBP2 APOA2 KLK3 DPP10 STX8 TFRC NUDT16 NUDC PDZD2 CXCL6 TDRKH CPA4 NCS1 CXCL8 FCRL6 TIGIT CFHR2 SPTLC1 STX4 CD6 HEXIM1
Column: JNC-169-0-s002.pdf-366-AKAP12

Genes (31): CEP85 OCLN SHBG FAM20A MVK SELE PTGR1 MME GNE ACE2 PCBD1 CDHR2 IL18 BCAN ITGBL1 ALDH3A1 ACY1 HEG1 ADIPOQ MAX MET IL16 SCLY CES1 ENO3 BAMBI PLXNA4 GLA APOC1 ADH4 ZBTB16
Column: JNC-169-0-s002.pdf-367-STX6

Genes (28): KLK4 CRLF1 MMP10 ESM1 CEMIP2 LRTM2 CHL1 GFAP SEZ6L PRKRA PTPRB STC2 CGREF1 TNFSF12 VGF VSNL1 KCTD5 PBLD SCG2 GAPDH OSMR OMG B3GNT7 BACC1 LGALS3 NPTXR PSRC1 CDA
Column: JNC-169-0-s002.pdf-368-MEP1A

Genes (31): PRCP CFH NT5C1A GDF15 CES1 GPD1 KHK IGSF9 PALM2AKAP2 FTCD SSC4D APOM CFI STAB2 UPB1 ACY1 RIDA KYNU FUOM FURIN GSTA1 HNMT SERPIND1 KRT18 ADH1B PAMR1 PCBD1 PCOLCE PBLD ADH4 MVK
Column: JNC-169-0-s002.pdf-378-CTSD

Genes (32): ICAM1 FBP1 SIGLEC6 ZNRD2 FGFR2 DTNB ITGBL1 TREM2 PLSCR3 CFB RET KIT FGA RARRES2 YAP1 LCAT APOC1 CDHR2 SCPEP1 CCL21 BMPER AFM SUOX HIP1R CA12 SORD PTGR1 ALDH1A1 IGFBP1 AREG CRHBP LAIR1
Column: JNC-169-0-s002.pdf-379-ASS1

Genes (32): FAM3D MOCS2 IGDCC4 TFF3 TALDO1 PLTP ENTR1 AIFM1 APCS CPQ QPCT LDLR CXCL8 CCL22 PROS1 FN1 OBP2B TREH LRRC25 LY9 BCHE LPO ECHS1 SCG3 THOP1 IMMT GPR37 KLK7 AHNAK KLRF1 GIGYF2 SIGLEC8
Column: JNC-169-0-s002.pdf-380-CDH15

Genes (31): CSF3 CPA4 PHLDB1 SCAMP3 F7 CST6 FLRT2 NCAM2 ESYT2 GFER NFATC3 AGR2 SLAMF1 TOP2B FCRL5 SIAE P4HB IL13RA1 BECN1 CSF3R SEPTIN8 NGRN HHEX EGFL7 SORT1 TP53I3 BNIP3L GRHPR SLMAP RBKS GPI
Column: JNC-169-0-s002.pdf-381-SFRP4

Genes (32): CDHR5 DUT MTDH HNRNPUL1 QDPR DMD BOLA1 CRISP3 ICOSLG TDRKH IL5RA FNTA TRIM24 NUMB ATG16L1 DNM3 PRKAR2A EEF1D FCGR2B IL15RA PKD2 STAT2 MAP2 CASC3 CLPP NXPH3 TIMP3 ENAH PLEKHO1 CLEC3B CD40 PHYKPL
Column: JNC-169-0-s002.pdf-382-F11

Genes (32): SEZ6L2 TXNDC5 LYVE1 BAG4 UBE2L6 CACNB3 CNTN4 GSR ANGPTL3 PCYT2 PRUNE2 LAMP3 C1S EVI5 AP3B1 ENPP6 PRDX3 MECR GOLGA3 CDKN1A CTSB PAGR1 VTI1A SERPINB8 KLK14 RFC4 LONP1 OTUD7B TOMM20 TXLNA GOT1 WASHC3
Column: JNC-169-0-s002.pdf-383-TAX1BP1

Genes (30): KIF1C SLC39A5 AZI2 TRIM58 SDCCAG8 F13B SCG2 CFP PROC MMP1 AP1G2 NFKBIE USP25 TNIP1 SELP IL1RAP PTH1R PLA2G2A ARHGEF1 GADD45GIP1 SRPK2 RNASE10 HEXIM1 SCRIB ILKAP SMTN CXCL17 S100A13 DNMBP CTSH
Column: JNC-169-0-s002.pdf-384-RABEP1

Genes (32): RBPMS2 CNP SNX15 TARBP2 BCL2L11 XIAP POSTN PPP1R9B KLKB1 LAP3 IPCEF1 ITGAM MYBPC2 INSL4 DGKA CTSV GCC1 HSPA1A FARSA AP2B1 DSG2 TNFSF10 NFE2 ABRAXAS2 ADAMTS13 PGD IMPACT MTIF3 PRR4 AP3S2 DNAJC6 SERPINH1
Column: JNC-169-0-s002.pdf-385-SMAD1

Genes (32): EIF2AK2 MARS1 CAMSAP1 ARF6 PDIA4 SYTL4 DAAM1 RNASEH2A HSBP1 GIT1 AHCY FAM13A TIGAR PDGFRB SLC27A4 LRRC59 KAZN YES1 SEC31A LRRFIP1 KDR NUDT16 DNAJB14 NDUFA5 CC2D1A PDE5A CACYBP PPP1R14A CYB5R2 EHBP1 CD2AP VAMP8
Column: JNC-169-0-s002.pdf-386-REG3A

Genes (32): PCBP2 NFKB1 NUDC DNAJA2 SPARC GNLY OPHN1 ANKMY2 MTSS1 RRM2B GORASP2 PRKAB1 DDHD2 WWP2 KLK11 CMIP UBXN1 UNC79 BRK1 FKBPL TDO2 LAT PPP1R12A BMP4 EIF4G3 ST3GAL1 FKBP14 RNF41 SERPING1 LARP1 RAB11FIP3 SERPINA12
Column: JNC-169-0-s002.pdf-387-REEP4

Genes (18): PBXIP1 FGL1 DNER IGF2R CNTN5 SCG2 AKT1S1 UFD1 MLN SCRG1 MEP1A APOA4 EDN1 FAM3D DMP1 GAPDH GAS2 CD164
Column: JNC-169-0-s002.pdf-388-ARHGEF10

Genes (5): PON3 CTSD PCOLCE RET IGSF3
Column: JNC-169-0-s002.pdf-389-Protein

Genes (31): CCL21 MEP1A CPQ BMPER LAIR1 APOM CA12 DTNB SCPEP1 HNMT ADH1B MVK ROBO1 ITGB2 PLSCR3 ASS1 CTSS MOCS2 SORD UPB1 ALDH1A1 SIGLEC6 CFI ADGRD1 KIT RARRES2 KYNU SSC4D HIP1R ZNRD2 PBLD
Column: JNC-169-0-s002.pdf-390-CDH2

Genes (32): IL17RB GIGYF2 ADAMTS8 ENPP6 KLRF1 LILRB1 TMPRSS5 CXCL8 LCAT ECHS1 CD22 TALDO1 LY9 NCAM2 LRRC25 CD276 SFRP4 ALCAM AIFM1 LPO FAM3D FN1 SCG3 SLAMF1 SCAMP3 AOC3 KLK7 QPCT FBP1 GRHPR CSF3R ENTR1
Column: JNC-169-0-s002.pdf-391-IMMT

Genes (31): NXPH3 ITGB7 MAMDC2 DUT CNTN4 FLRT2 NFATC3 ICOSLG BOLA1 GPI TFF3 AGR2 CASC3 SLMAP PRKAR2A BPIFA2 FGA NUMB RBKS DDR1 EEF1D ITGAM HHEX NGRN LYVE1 BECN1 AHNAK ESYT2 THOP1 MAP2 BNIP3L
Column: JNC-169-0-s002.pdf-392-CLSTN2

Genes (32): VTI1A FNTA TDRKH LONP1 CPA4 F13B MEPE WASHC3 TRIM24 ATG16L1 AP3B1 PRDX3 TNIP1 GOLGA3 CDKN1A STAT2 FCGR2B DMD SDCCAG8 PCYT2 MECR PKD2 RFC4 CACNB3 IL1RAP CLPP ENPP2 OTUD7B PROS1 TOMM20 CD40 PLEKHO1
Column: JNC-169-0-s002.pdf-393-APCS

Genes (31): CTSH MTIF3 DNMBP IGDCC4 AKAP12 UBE2L6 BCL2L11 ARHGEF1 SRPK2 TRIM58 RABEP1 GADD45GIP1 F11 ILKAP TXLNA AP2B1 NUDT5 USP25 AZI2 DPP6 TXNDC5 SMTN SLC16A1 PTH1R FCGR2A AP3S2 TIMP3 ABRAXAS2 RNASE10 EVI5 PAGR1
Column: JNC-169-0-s002.pdf-394-HEXIM1

Genes (32): LRRFIP1 PPP1R9B TIGAR HSPA1A KAZN MMP1 NFE2 LARP1 WWP2 IPCEF1 INSL4 NOTCH1 YES1 CAMSAP1 FAM13A SEZ6L2 RBPMS2 CNP SNX15 LAMP3 EIF2AK2 FARSA TG LRRC59 UNC79 CD2AP PGD GCC1 XIAP TARBP2 IMPACT HSBP1
Column: JNC-169-0-s002.pdf-395-DNAJB14

Genes (31): GIT1 ARF6 SERPINA12 SV2A PPP1R12A SYTL4 HS6ST1 LAT DNAJA2 PPP1R14A CACYBP NFKB1 STIP1 CC2D1A CYB5R2 PDIA4 SELL OPHN1 NUDT16 REEP4 DSG2 PSME1 HMGCL PRR4 EIF4G3 KDR PDGFRB RNF41 SEC31A DAAM1 TANK
Column: JNC-169-0-s002.pdf-396-PDE5A

Genes (29): AZU1 ARHGEF10 BANK1 PRKAB1 SPARC TXN UFD1 NEDD4L BCR PCBP2 TRIM25 EPHA4 STX16 TXNDC9 GORASP2 NDUFA5 PMS1 CMIP RAB11FIP3 DDHD2 BMP4 CGN APOA4 SLC39A14 CIAPIN1 FEN1 NPY ARHGEF12 DMP1
Column: JNC-169-0-s002.pdf-397-NUDC

Genes (15): PBXIP1 GAS2 DNER SCG2 MLN CNTN5 SPINT1 PLTP SCRG1 CD164 ECM1 XPNPEP2 MEP1A IGF2R GAPDH
Column: JNC-169-0-s002.pdf-398-EDN1

Genes (9): SHBG ACY1 HSD11B1 ACE2 IGFBP2 CKB ASS1 PTGR1 ADH4
Column: JNC-169-0-s002.pdf-399-Protein

Genes (32): NT5C1A AKR1B10 MEP1A FABP4 ADA2 NPC2 VSIG4 RNASE1 EFNA4 FBP1 MAMDC4 GFRA1 IL17RB YAP1 SORD VNN1 TNFSF12 INHBB SLITRK2 CCN5 OGN DCXR CD300A TNFRSF1B CD74 CTHRC1 CEMIP2 TNFRSF1A SFRP4 ADAM12 COL6A3 VGF
Column: JNC-169-0-s002.pdf-400-SPON2

Genes (32): GCNT1 TFF1 VWC2 FGF23 ADAM9 GAST THY1 TNFRSF4 CTSL DPT PDCD1LG2 IGFBP4 SHISA5 LAIR1 B2M RNF149 XCL1 CD4 RBFOX3 PTPRR NXPH3 FAM3C EPO EDA2R CST3 CKAP4 FSTL3 SCARB2 TNFRSF10B CD300E LMNB2 CA12
Column: JNC-169-0-s002.pdf-401-ASAH2

Genes (32): NCR1 GFAP CLEC4G EPHB4 EPHA2 CFD TFF3 NBL1 CCL25 LY9 LYPD8 CHRDL1 DIPK2B EFNA1 CD7 CEACAM21 IL2RA FLRT2 EFEMP1 COL18A1 KLRK1 CHL1 MERTK PALM IL6ST PTPRS OSMR PIK3IP1 REG1A HSPG2 CTRL CSF2RA
Column: JNC-169-0-s002.pdf-402-CD160

Genes (32): TNFSF10 ENPP2 DKK3 CD70 PBXIP1 LGALS3 APOA2 ASGR2 CD99L2 TIGIT ST3GAL1 ACVRL1 PDIA3 LTBR KLK4 XG LEO1 CD59 CLEC14A CPA4 RELT BSG CD300LG BCL2L11 CASP1 SCG2 CCN3 SCGB3A1 ICAM2 CD38 SFRP1 PTGDS
Column: JNC-169-0-s002.pdf-403-SMOC2

Genes (31): TNFSF10 CRISP2 LRTM2 SERPINF2 SORCS2 HSPB6 TAFA5 REG3A SEZ6L2 TOP1 TREM2 LRIG1 PEPD TGFBR3 EPHA4 LYPD3 DDR1 ACTA2 NPL CRLF1 CD8A NEFL TNFSF12 CALCA IL10 CALCB LTA S100A14 GZMA STC2 TNFRSF8
Column: JNC-169-0-s002.pdf-404-NCS1

Paper: PMC12676662 (part 2 of 2)
